Paper: PMC10854406
Source: Rummagene, which extracts columns of genes from supplementary tables. Genes are given as human symbols even where the study used another organism, and not in the table's order.

Column: v319.xml-Table_4-Gene_Symbol
Genes (5): LEP, LIF, LHB, FSHB, CEBPB
